Source: Rummagene, which extracts columns of genes from supplementary tables. Genes are given as human symbols even where the study used another organism, and not in the table's order.

Genes (2309): LARS1 SLC6A9 NCAPD2 CSKMT RDM1 MYPOP CCDC150 TNXB KLHL12 KCTD15 GRHPR HMMR EPPK1 CHAF1B GTF2H5 MT1X SOX4 CENPV ZNF449 PAQR8 ZBTB49 GCNT1 UBALD1 PNPO CUEDC2 SAMD5 LRRC8D SNTB1 MSX1 LSMEM1 FAM229A ALCAM ADAP2 IARS1 SLC3A2 PYGL SNTA1 CLCN6 ANKRD13C ARID4A GPI INPP4B UTP25 INPP5J KIAA1549L PC NPR2 LMTK3 RHOQ PRIM2 DNMT1 SEL1L ATOX1 RND1 POLR3D CATSPERE DISP3 SYT5 DCAKD SMIM10 PADI2 HLTF TRIB3 NDUFS5 INTS10 ADAM15 DHX30 GPN2 ERLIN2 C2CD2L EDARADD TMED10 SLC25A5 RIPOR1 B4GALT2 TNKS2 NOXA1 SLC39A4 NEFL VWA5B2 RCCD1 ARFGAP3 PAPLN DVL2 ZC3H18 PDPK1 ALAS1 TEAD2 ISOC2 DMTF1 PARP6 PPA2 CCDC142 FBXL4 CENPT SMG8 TRAPPC6A ALDH7A1 ZMYND10 TIMM50 GLDC PDHA1 DDX23 AEN YPEL3 XPOT ZNF444 DNAJC10 CENATAC ID1 DCAF4 PCCB GART PDLIM3 PFN2 WIPF2 CYTH2 SIAE TM7SF3 MMAB MACIR CTSD GCNA ATP5MC2 OAZ2 ZNF304 MTX3 TNFRSF21 ZC3H7A GK3 FGFR1OP2 SUB1 MIMS2 PPM1F METRN ZNF557 GK5 QDPR EFCAB5 SMS DISP2 SARM1 IL17RE MAFG ELOVL7 SLC6A12 FBXW5 CNOT4 SQLE NTHL1 TSC1 RUNDC3A CHCHD4 PPP2R2C INPP5K HJURP TOP3B STN1 MRPL3 CAV2 JDP2 LRATD2 ARHGEF26 RNF144A JADE3 AP3B2 CDCA7L EMC10 BTK BST2 SYTL1 MTHFD1L PGF FAM13B R3HDM2 IFIT3 C1S ZNF510 SLIT3 GALK2 ACAT1 FBXO17 ID3 VPS4A ADM5 TARBP1 MBD6 COX7A2L PTPRF FOXD4 SNUPN MTO1 MSN TRMT2B LOXL1 F11R MNX1 RECQL4 CLIC2 NAAA DLG4 EPHX1 SLC39A7 CACNA1H SLC25A10 GSTA4 SPIN4 OASL BBLN ODAD3 EPC1 PSIP1 PDE7A IFT25 UNC79 BRF2 ACTN2 TMED4 APEH FAHD2B STK32C IMP3 PDK1 MLEC LRRC37B GNA11 ADAMTS15 USP19 PSMD1 PIH1D1 PPP2R2D HCN3 SFXN4 RUVBL2 ANAPC16 B9D1 JPH3 HEY1 EARS2 ERCC4 DNAJC4 PBXIP1 REXO1 ATP5ME IMP4 CLASRP ZBED8L FLOT2 PKP2 PODXL NAGA SPTBN2 DNPH1 CRAT CEL MTCH2 ZBTB7A PPP6R1 CHST8 NAP1L1 HDAC6 EPRS1 ROMO1 TOMM7 CD70 FAM171A2 GADD45A KDM1A RNF40 ZER1 CDCA7 GPS2 PAICS DUS2 DNAH6 H6PD LMF1 TRPC1 IGFBP2 TUBA8 TTC3 HAP1 PIGL SEL1L3 VTI1B SLC25A1 DNASE2 BRICD5 AOC2 C16orf95 OPN3 PPP1R12C PHKG2 ZNF394 SLC22A17 SCML1 MAFA FBRS OGDH PSAT1 NPM1 TIMM17B C5AR1 ATP8A1 RPL32 THNSL1 ID2 CALCB BORCS6 ZNF213 RPL12 SPTBN4 EDA2R GALNT2 DUSP9 ANKS3 SKP2 ADSL RBIS XPO1 NXF1 APIP PRPS1 TRIM26 ATP5MC1 EIF5 MYOM2 IL18R1 KRI1 CAPNS1 UNC45A CTSH RNPEP PLCD4 MBTPS2 SLC25A25 COLQ TMX4 WAC CPNE1 LRRC20 C9orf152 TOP1MT LZTR1 TOB1 APRT ZMPSTE24 ELOVL5 SNAPC4 HOXC6 LOXL4 CNOT3 C17orf58 RALGDS ADAMTS8 RAP2B RPL9 GABBR2 CLYBL PWP2 MARCKS CDH2 RNASEH2B WTIP FERRY3 LVRN EEF2K NPRL3 TYW1B ALDH5A1 SERPINE2 RNF25 LAG3 ANXA4 HAUS5 PLCB3 ZSCAN18 BAZ2B ADGRA3 GPM6B POMGNT1 TOMM20 HAUS4 LIAS GLB1L2 ZBTB48 DRAP1 RENBP CBX6 SNX8 SRRM3 TTC39A ILKAP PICK1 GPX3 DPYSL3 TUT7 RPL37 CCNP GALNT16 ETFB FAM131C U2AF2 SFRP1 PPM1D DDA1 ZCCHC12 NGFR TRAPPC8 SEMA4F PPIP5K1 TAF2 SPACA6 UPP1 DOHH NT5M ZNF222 MBLAC1 CADM4 UTP14A ANKRD11 UBE2C ZNF34 AGPAT2 EGFR WDR13 SYAP1 C11orf96 PTPN18 PYGM PPP1R37 MAEA UBR1 KDM6A ZNF83 EXOC3 MAP7D1 MTIF2 TEKT2 LRRC8B SCARF2 APOE RASSF1 CYB561A3 CYLD SAFB TXN ANGEL1 TMEM14B PHLDA1 EPHA8 NID2 TMED3 SAXO2 DPYSL4 PGPEP1 PTPRS SYN1 ANKRD52 TINCR CRISPLD2 RNF185 ABCC2 SLC6A13 GET4 KHDRBS3 RRAD ME2 MRPS15 VEGFA CASK SLC30A3 MARK2 RNASET2 HTRA1 CDKN2AIP SEC24A ZNF625 ARPIN ZNF25 PLPP6 CSTF3 FAM168A MOCOS PRKD2 FAM222A GEMIN8 CFP SIRT4 AP5Z1 POGLUT3 CBY1 RPS27L KANSL1 USO1 ZBTB2 MYO7A MOXD1 TRAF5 BTBD3 IGSF8 TOGARAM1 RASGRP1 ARHGAP4 HBEGF WDR3 HMGCS1 ZSWIM8 TFIP11 SRSF12 TOR1AIP2 PEX11G PHPT1 SELENON INPPL1 FBXO28 MTUS2 HNRNPH1 CSPG4 MEGF6 SUMF2 TTC7B SRSF6 HHAT TYMS TSNAX MIF4GD FHOD3 TRIB1 PTP4A3 CMC1 RNF167 NPM3 HMGA2 NFKBIL1 TMEM165 GRK6 GRIK3 AMOT TBCEL MAP6 AP1G2 PDCD10 NENF PRCC DUS3L ZFP36L2 UCK2 MEF2C MEGF8 CCDC106 STK38 CTSO DPYSL2 EFHD2 TRUB2 PNPLA6 ZNF776 NDUFAF8 AKIRIN2 NKD2 YBX3 DFFA CHMP1B PLEKHM1 ULK1 GTF3C1 UTF1 DHRS11 ZNF408 RUMY2 ZNF768 AP2A2 YPEL5 CYP2C18 ZC3H13 PARP1 TRIM11 MFF USP53 SMN1 C19orf47 NTAQ1 TMEM106B RADIL CETN2 NUCLEOLIN PIP5K1A SUPT6H TRAPPC10 HSPA2 ZRSR2 UQCRC2 HBP1 SNX22 JMJD8 ENTPD6 EEF1A1 CFAP263 DTX3 DIDO1 HNRNPA1 RAET1G CHRNA4 RASGEF1C RUMY4 SLFN11 ZNF461 GNG3 CHCHD6 CHML TMEM231 FAM53C MASP2 ODAD2 SIRT7 VAX1 TRIOBP RPS24 ATOSA DYRK1B NOPCHAP1 LDLRAD3 POLR1E MAD1L1 NEU1 HSP90B1 LPL ZNF513 NIT2 ODAD4 SDC2 DYNC1LI2 GET3 SDC1 DPH5 NGEF TMEM161A RCN1 TUNAR PDIA6 EDRF1 GPC4 LSR UBA5 PFKP ETV5 ZBTB17 VLDLR TXNIP BAMBI LSM4 C3 TOLLIP FAM86B1 CYFIP2 SCN5A XPO7 SFPQ ACOT13 SESTD1 CDCA4 ACVR1 TRAP1 NOXO1 DPP9 ADAM23 LGI2 ZSWIM3 IFFO1 HDAC5 IL4R STAT3 ZNF512B SLC8A2 AKAP8 C1orf198 MAP7D2 PARP16 SORD FBXO46 CCDC82 YDJC SKOR1 VKORC1 NCOA3 WFIKKN1 AMH SSR4 NTPCR WNT7B SLC4A2 PIGP MYLIP CMAS IQUB PLXNA3 BPHL TMEM164 COL11A2 ASS1 CARD6 PALM3 FGFRL1 RGS10 H2AZ2 ZCCHC8 RELB ZNF554 RHBDD3 PLPP5 RIT1 RAPGEF5 NIPSNAP1 RPS4X SMCR8 TSGA10 GNMT ARL4D TMEM254 TGM1 WDR36 NPTX1 STARD3 DGCR6L TUFT1 CHRNA10 GSTO1 PRR5 MCOLN1 YY1AP1 BRSK1 PDE8B ALG10B GTF2H1 WBP4 STAC ELOA HELLS APOOL EMILIN3 ZBTB4 PPP1R12A ABCF3 RARA CTNNBIP1 GASK1A ETS1 RUFY1 MYO9B IQCB1 CCDC57 TFAP2E EDC4 ANKRD17 ABTB3 CDH4 COL3A1 FAM131B APC PGM3 INSM1 DNAJC8 VPS18 NUDT1 NEK6 PIMREG ZNF703 ANO5 KIAA0930 LIPH MYO1A ATF7IP DOLPP1 ZDHHC4 GAB2 WDR4 OPA3 IMPDH2 MPI TBC1D22B CRTC2 HINT2 AUP1 RIMOC1 PNKD RPS19 NOP2 RIGI COASY PPIB LINGO1 GPC1 RHBDD1 FEZ1 CCAR1 ZNF668 GATA2 BCAR1 KPNA2 VTI1A C1QL1 INTS7 CDK11B SLC44A2 IKBKB CHAF1A ZNF566 MID1IP1 LY6E RNF141 IPO5 NKAP PPP1R14A MXD4 AURKB PTGDR2 XPO6 SMG9 FDFT1 SGTA SLC25A15 GFER NEIL2 APOL2 DUSP4 RPS12 JAG1 ZNF598 HDAC10 FBXL18 NHLH1 KAZN TMEM54 CSNK1G1 ARHGAP23 RPL3 RARG TFPT ZNF33A RPS23 STRADB C1orf162 LONP1 MED17 PGM2 PRMT9 PROZ NEU3 CLCN3 TMA16 NDUFS4 RBM42 SNRPD2 ABCA3 LAMB2 LYRM9 PPCDC CILP2 RYBP DAPK3 HINFP LYG1 ADAMTS2 NALCN SWAP70 IP6K1 TEAD4 FLCN LGALS8 CRLF1 SNAI1 FLI1 CRTAP MSI1 PLEKHM2 FKBP10 LMAN1 WAPL ATG4D PCK2 SLC24A4 ALDH18A1 ACTB FAM3A RAD9B MIER1 DNTTIP2 ZSCAN10 OSTC IVD TMTC4 EIF4E3 CYP4X1 DMWD C5orf34 FKBP9 COL13A1 ARHGAP45 SNCA CELSR3 ZNF821 CHCHD10 ACVR2B NINJ1 PDIA4 DNAI4 GLMP SLC35F1 FEZ2 HAUS7 BACE2 ZFR SPON1 EIF3K SLC37A1 SGTB DXO BZW2 ATF5 WRAP53 GTPBP4 USF2 TLN2 COL4A1 ASB7 CD55 HECW1 CCDC146 TMED1 PSMG1 NAXE PGM1 ZNF155 RPS25 ALG13 CMBL MYH9 KDSR SLC7A2 RPAP3 MRPL1 LRRC75B EDF1 CIC FBLN1 CD2BP2 USP32 MED15 WDR86 SERPINB6 TGIF1 NDOR1 ATAD3B ZNF646 EIF3F PPIG DNAAF3 MADD ALKBH1 DBT CASS4 ATP6V0D1 CCNB1IP1 MTAP PACSIN3 SLC6A6 CCDC81 WHAMM ZGLP1 ASPH UBFD1 ZNF223 RPL39L ADCY1 CENPE GLA AP3S1 SELPLG SPATA18 CREBBP PRPS2 EHBP1L1 HSPA5 KREMEN2 ADA HSPD1 LRRC3 MAML1 PTX3 MAP1A SLC12A4 UBIAD1 SLC16A2 FASTKD5 PLXND1 TAB2 CCDC13 ZNF44 ICAM5 PRR14 FLNA CPLX1 KCTD5 PALD1 TRO TDP1 CD44 ARF1 ARHGEF37 ZSWIM4 BAIAP2L1 PLIN4 AHRR CDH3 RTN2 CBX4 NID1 ERICH1 PRPF38B RUVBL1 ATXN1L HOXA13 PFAS NNT TMEM240 VCAN MAP3K11 THG1L LBHD1 GBA1 DCLK1 DECR2 SLC38A12 SLC61A1 PRKAB1 JPH1 NUDT17 CENPH TP53I11 UTP4 TOP2A USP49 ARMC10 STXBP4 WRN UBAP1 DESI1 SYNJ1 SESN2 ABCB1 ATP6V0B ZNF212 TBC1D16 CERS4 TBX2 MAPK8IP2 LRRC66 DDX21 RASA3 SH3RF2 INTS4 C2CD3 THEM4 CLCC1 CNOT10 ZUP1 NUCKS1 SRM DGKZ EVPL SLC26A11 PFKL NPR3 PARN MBOAT1 RBAK EIF4G1 FAAP100 SOX15 TTF2 AKR7A2 MOK WDR1 RAB11FIP4 BAX LDHB NSMF CYCS NDUFAF2 RNASEH2A MAVS ABHD4 ATP6V0A1 RSRC2 ZNF441 PCBD1 RPL31 AP3M1 GALNT6 DHODH ARAP3 ARHGEF18 MIB2 EXOSC7 NAE1 PLPP3 AFF4 FAM174C CGN RPS18 GNL3L PHGDH GABRD TRABD2B SH3KBP1 YTHDF3 SLC43A2 LOXL2 MAP3K10 RNF170 AGBL3 CFAP44 TCP11L1 CIAO3 PRRG4 SLC9A8 LONRF3 NBAS KIAA0513 ST6GALNAC4 GNL3 CDC27 PACC1 CREBRF ANKRD12 RSL24D1 NES CHPF2 COPG2 OVGP1 AKT1S1 SH3BP5L LAMC3 TTC21B ZSCAN12 MCUB ZNF211 USP13 GAS2L1 MAGT1 TMEM94 ZDHHC23 GNB5 C3orf38 CCNA2 HECTD3 AK5 CCND2 AMBRA1 MDGA1 GBF1 MIGA2 PITPNC1 MED26 BAZ1B DDX56 LMNB1 DPCD XTBD1 TRMT1 VPS29 STXBP1 SBSN MRPS16 HDAC1 RAB3D RPL37A ACOT7 ANAPC11 RPS3 FILIP1 BMP6 HGS SCN11A NDUFS6 NUMB ARHGEF16 EVL RPL35A ZNF644 ALG1 ATP8B1 GALR2 AKNA VPS50 TMEM229A SNRNP70 LIG4 IDH3G EML2 CCDC167 RPL4 TRAPPC11 ZNF384 RPL11 LARP1 RABGAP1 AHCY JOSD2 KCNQ2 EPOR SNCB PHF23 EIF3M SUSD5 HRK SHISA4 MORN4 AFTPH GPR35 GPER1 SHPK CDK6 TTLL5 ADAT3 KIF3B PI15 ZKSCAN4 MINK1 SEH1L ALDH2 NDUFAF3 TBX21 FUBP1 LTBP1 KCNMA1 WDR26 PIAS4 LSM14B DYNLL2 CLN3 XPO5 PLP2 EML6 IGF2BP3 ZPR1 RPL30 ATP6V1C1 GALNT18 RIMS3 ZNF692 PRPF3 FAM50A NPIPB6 DDN TEPSIN ADCY10 AKAP13 ULBP2 ATP2B3 NR1D1 SMAP2 DARS2 TRPM4 EMID1 WDR46 SMIM20 RIC8B SRGAP3 PRPF31 KLF9 PRKAR2A CHID1 SLC39A11 CD59 AIF1L FUOM GAMT TMEM8B FOXP2 CCL26 ZNF48 UCN2 OAF MAL2 HEBP1 WDR81 ALDH1L2 CELSR1 UBE3C HSPA1B ARHGAP35 REC8 CKAP5 ADD2 TTLL2 OTUD5 ABCC5 CYP39A1 SUPT16H VASP TBCE CEP78 CACTIN RET MSL1 CARD9 FDXACB1 ENO2 FXR2 INPP4A ZNF2 WBP1L MTRF1L MICOS13 POLD2 SUCLG2 TMEM141 LANCL1 CYP1B1 RFTN1 ATG4A EDA MTRF1 CD14 STUM NLRX1 VWA1 SRI HACD3 RGS5 SGK1 ST3GAL1 METTL8 TYK2 SPNS1 P2RY1 GLS2 MACO1 COL18A1 CPLANE2 ZNF219 CWC25 MCM2 INTS6 ZNF200 ANKRD34B LYPD6 ARMC3 BRD8 ZSWIM5 ZNF597 ATP6V1C2 RPL14 ACTMAP COPZ1 HIPK1 RPL21 CTSA HPX TSLIG3B DNASE1 PYCR3 RB1 ARHGEF6 TOB2 SCARB1 NME4 RPLP0 SETD1A SEMA5B CYP2B6 SDC3 FBXL15 ZDHHC9 TOM1L1 ECI1 LYPLA2 FAH SRSF10 TMEM268 ZNF419 ZNHIT2 FGFR2 IMPA2 MCM3AP SLC25A37 RMDN1 EMB RPL10 MRPS6 SV2A HSD3B7 SLC7A5 VSTM2B CUEDC1 FPGT SLC4A7 MTR ZBTB40 PCYOX1L GARRE1 ARHGDIA GGCT CMIP USP44 GMPS DHX8 SP2 MRC2 TP53BP1 ESD PPP2R3C LDOC1 ANP32B ANPEP ACTA1 FBXL3 TIPRL RPS6KA2 PAQR4 NPNT FILIP1L FOXO3 HELQ GLIS2 FRMD1 PLEKHG1 DHX38 CASKIN2 MICAL1 TSEN2 WNT3A TBCB PLA2G4C KHK EIF3H PEMT ZNF227 MDH2 PLEKHA6 FPGS TNC PPA1 PLIN1 B3GAT1 ALX4 TSPAN10 ACACA FOXA3 STMN3 YIF1B UBE2QL1 PHLDA3 S100A10 SCARA5 MBNL1 ACSS1 ZNF711 JADE2 CYFIP1 STAMBPL1 EPS8L2 ZSWIM9 MGME1 CEP68 LAT RPS14 RNF31 SMYD5 FAM117A PGAP6 COL1A1 TMEM151A TTC24 ARSG DOP1B MRPL30 PSMD10 CD99 NUF2 CNDP2 POC1A GIPC1 SAP130 FGFR1 STXBP2 SERTAD3 LAMB1 ZNF787 ADAMTS9 PLCG2 DNTTIP1 ST8SIA2 RNPS1 PARVB SUPT5H AKAP8L HMGB1 UQCC2 ZNF274 STX17 PLEKHA4 RCAN1 MAP7D3 CDK11A EPHX2 CPEB4 GNG4 NACC1 SULF2 GSC LOX RIPK1 TBCA OPA1 DNAJA1 SPACA9 HEBP2 ZNF653 ATN1 ZNF92 NUP210 MSMO1 SEC13 RPL23A NRCAM TSC22D4 WIPF3 ECI2 SIRT5 TMEM259 SOD1 SIK3 GMEB1 PABPC1 ARK2N KCNQ1 EGFLAM IKZF5 GJC2 CITED1 DPH6 RPS3A LIMA1 SECISBP2L PAQR5 BRAP ZNF79 HOMER1 GAS7 NECAP2 GCM1 EIF2AK4 EEF2KMT NTS PHKA1 NCS1 DRC4 SERPINH1 MFGE8 LTBP4 JMJD6 RNF215 ASNS CHCHD5 PILRA MBNL3 EOLA1 KIF21B SERINC1 KIT SPCS3 SAFB2 MPND IRF9 CDK1 BICDL1 COL7A1 PHF21A FADS1 KRCC1 TRAF4 TBC1D17 MSANTD2 MMP15 PPP2R5B DNAJB4 MARVELD1 LAMA1 ARHGAP22 NDUFS2 EFNA5 AGPAT4 CPT1C EIF2S3 GSTZ1 ESPNL NDUFA6 KCNIP3 HMGXB3 HADH ADD3 TNNC2 ZBTB18 TRIP11 AJM1 FXYD5 OVOL3 RBFA BICRA HES1 H1-2 COL23A1 ZNF558 SPRED3 BLVRA STS MROH6 IPO13 NYAP1 CYP1A1 NEK5 PDCD5 TBL1X MANEAL TSEN15 ALDH3B1 TMEM18 PRKAG1 TMEM158 PPM1J RPS16 ZNF785 MAFB CEP295 CEP162 TSC22D3 RHOT1 PDLIM1 SLC5A2 TRIP13 HEXB POLN SLC16A11 DMPK WHRN DAXX PTPRU KMT5B ATP6V1H TJAP1 SLC9A1 CNIH3 DHX9 GALK1 HSPB8 ZNF205 TRA2A ARHGEF9 SESN1 MECOM OTUD7B NACA SPC24 LTA TUBB2B NSMCE1 UPF2 ARMC7 NCOA6 ASMTL RUNX1 DCDC1 THSD4 KHDC4 LRIG3 CEP76 CHKA TMEM14C NAGPA SORBS1 TRMU ZBTB38 YJU2B VPS11 TCTN3 ATRN ATG2A DMAC1 FOXJ1 SLC1A5 TAGLN2 CCDC8 KLHL21 HOXB2 SF3B5 SSR1 KCNG1 ABHD14B OCRL IRS4 NCAPH2 FGF17 MYDGF KIAA0040 ATP13A1 CWC22 RHOBTB1 MEF2A IP6K2 NKAIN1 EXOSC10 RPL7 IK MND1 GPR160 SOWAHA LIG3 PCSK7 E4F1 NEBL SYDE1 RANBP3L PPP1R13L SCD TBX19 PRXL2B CHN2 ZC3HC1 CTPS2 PLEKHG2 BICRAL CPNE7 GNPTG RPRM SLC37A4 SARS2 POLR2I PSTPIP2 LTA4H DDX31 HROB SHKBP1 SEMA6A SERINC3 TMEM256 FZD4 EEIG2 KARS1 PGLS LAMP3 CNTNAP2 LETMD1 PPP2R2A C3orf52 RHBDF1 MROH8 TRIM46 GNS EIF4EBP1 CLPTM1 LIMCH1 LIN54 NPC1L1 MATK PRR18 SLC25A44 VDAC2 ERLIN1 SLC25A3 NIPSNAP2 CRYL1 ZNF433 KLHL22 RASL10B TDRP GPC2 PSMC3IP LPCAT1 DNAJC21 HOXB5 ADIPOR2 KLHL24 DEPDC1B STEAP3 PEX19 RASGRP3 PLXNA2 TAOK2 RRAGB PIGG MTSS2 C9orf72 PANX2 AEBP1 MEPCE FHL3 SELENOI ERFE EME1 VASN ASB13 DCTD RFX1 PDPN FOXO4 RLF ZNF628 RSPH4A SUGP1 ST6GALNAC5 TMEM230 TFCP2L1 DCAF7 UAP1L1 FASTK ALDH1B1 UCP2 PHRF1 NLN TSPYL2 BHLHE40 ATP9A ZDHHC24 URI1 BOP1 PHF1 ZC3H4 SYNPO RPL23 CFAP43 CACNB1 TXNDC9 PEX5 DHTKD1 SFRP5 GEMIN5 NT5DC3 CLCN7 PTK7 TBL3 TTLL1 MBD1 DEPTOR ECEL1 GAREM2 NLRC5 CD81 EI24 SMIM10L2A PITPNM1 ARRDC3 GFRA1 SLU7 R3HCC1 BTN2A2 IFIT2 CYBA WDR47 BRD2 BMAL1 INHBA NCOA5 UNC5B ENDOD1 CAPN3 SRRT ZNF256 MID1 WDFY1 KATNIP BCL2 FAM133B PLD6 TXLNB FOXE3 TRIM68 GALNT7 MAP1B ZNF570 HNRNPA3 MMP14 TESMIN TIMM8A MPHOSPH8 PCNT TMEM258 PGM2L1 NOL4 FAHD2A TKT CSNK1D KDM1B CEBPG FAM234B TMEM132E SRCAP MTURN IQSEC1 CALM2 TRAK2 SUZ12 ANXA6 NDUFV3 REEP2 SLC4A1AP ABCF1 RBM12 FSTL4 LIME1 WIPI2 PEX13 NFKBIB MTHFD2 ZGPAT PDGFA FH CCDC3 PELI3 GPANK1 GIGYF1 RNF111 PARM1 DCAF15 KLHL27 NAT10 P4HA1 ATIC DTX2 LRP11 ADAMTSL5 RPL22 CNST DOLK TMEM134 NDUFA7 TRIM38 AP3M2 MRPL24 CD24 ACIN1 NCKAP5L SSR3 HERC4 LRRFIP1 PDAP1 ZNF772 PANO1 GGT1 RADX PNMA2 ZNF207 ZIK1 BTAF1 CYP27B1 SOCS2 CHD2 CC2D2A SLC47A1 UBAP2 PIK3R3 BANP YTHDF2 IER5L PGD SLC1A4 ATP6V0C KLF10 CCDC88B HILPDA PRMT3 BCAS4 REX1BD GALNT12 SND1 DOCK5 SPACDR TBX1 MAPKAPK3 POU2F2 ZMYM4 GABRA5 CCNL1 CREG2 PLAAT1 ALPK2 RBM19 EFHD1 MOB2 HSD17B8 PLEKHO1 RPL39 WDR45 RRM2 HEXIM1 MICAL2 AGAP2 CBS EIF3I SGSM3 TGFB2 HAPSTR1 ZNF627 POLR2A DAGLB ZNF385A PLGRKT CCBE1 NAA10 UNC13B SPOCK1 CDH23 ZBTB7B IFIT1 TJP3 SPEF1 LTK NMNAT3 SRPK1 MAT2A HDDC2 DIP2C ENPP1 CXXC1 PYCR1 TRPV1 GRB10 ARL13B CARMIL3 APC2 SDK2 MCM5 CKAP4 WWP2 ALKBH8 CYP27A1 WASHC2C MAU2 USP39 SIVA1 PRELID2 CKS1B AK9 TEX14 NLGN3 TCF7 JUP ZFYVE19 NUDT11 PHKA2 LAP3 PDCD4 FAM194C GSS ZNF425 BTN2A1 SOX30 GABRR2 VGF TBC1D10B DPP8 CDC42BPG H3C6 FLNB CTSC CCNG1 PSMD8 TSSC4 MLLT1 TXNRD3 RALY KCTD1 ST6GALNAC6 ZNF585B GUSB ADCYAP1R1 DKC1 NUDCD2 ARB2A PLPPR2 SH3GL2 GPATCH3 NDUFA10 CLNS1A ATP1A3 MYL6 DYNC2LI1 PRDX6 DDIT4 SMIM19 GLUD1 SLC35B4 IAH1 TMEM143 CEBPZOS ETV1 BMP7 KDM2A METTL5 YIF1A HK2 THOC1 POLR3GL KXD1 PGBD5 C19orf73 N4BP2L2 MPP1 LONP2 SLC25A29 FBXL19 TBCC MIB1 RNF123 ADAM19 CMTM7 REEP6 TTC19 SF3B4 BCL6 RHOU NEURL4 BAG6 ACVRL1 HERC5 RASD1 EIF2D PMM1 RPUSD3 TENM4 COL4A2 ROBO2 UFL1 LDHA ZNF316 PHLDB1 SLC66A3 IFNAR2 TMEM178B YARS1 VPS45 MAPK7 TIMM9 PNRC1 AP3B1 DNPEP FDX2 FCGRT CDHR1 RNF139 RPS8 IBTK CST3 HMGB3 ZSWIM7 TLK2 ZNF143 TPM4 SNX29 BTF3L4 SHC3 RND2 KNOP1 RAB36 ACHE SUPT7L LAMP1 C19orf18 PARP8 ACADVL RPL41 IMMP2L ILRUN CC2D1A GRN NPTN STK16 DAAM2 VASH2 CALCOCO1 THAP2 CENPL STIMATE MRPL12 RPL38 POLD1 VIM ISOC1 PHF12 ARRDC2 BRIP1 PBK RBMX CAMSAP3 DCAF16 RNF187 WWC1 SNRPF ZFP36 AFF2 CD101 PNPLA3 CHD8 LAS1L DR1 AMBN BROX FBN2 APBB1 PLBD2 CASP8AP2 RUSF1 ANOS1 EDC3 WNT4 IER3 MESP1 PUM3 SYNGAP1 PAF1 IDH2 NPFF MYLK CD99L2 IGF2R KCTD10 WDR83 KLHDC9 PRKRIP1 PDE4A DHX34 TRIM41 CLDN15 CNTROB HYCC2 TFRC RXRB EBF2 RBBP7 ZNF395 DDX39A GCSH SREK1 CCDC157 SLC38A2 MGMT STX1A ADAMTS17 LRP8 NBPF1 THAP1 TLNRD1 BRPF1 HSPA1A KIF23 BCLAF1 SRPX DIAPH1 PLD3 PRX CCL2 SON IFT38 APPBP2 SETD2 IL13RA1 DTD1 ADAT2 CISD3 RPL28 TCEANC SHISA2 RPL26 PDE4DIP LCP1 NPTXR HINT1 EPHB1 P3H2 FBXO2 CUTC BCAT1 GSPT2 ARHGAP19 AGK TPD52 SKIC2 BUB3 DOK3 CIRBP CNOT2 PLXNA4 XYLT2 RTL8A NOS1 FN1 CELF3 LYRM4 ARRDC4 LRP5 ITGB1BP1 CGREF1 TMEM87B ZNF335 MED1 PRR11 FSTL1
Column: elife-79452-fig6-data1.xlsx-c_NC_DEGs-gene
Caption: nucleocapsid (Figure 6A), with gag-transfected cells showing the fewest changes compared to the control (**Figure 6—source data 1**)  RNA-seq results

Genes (136): C2CD3 PPP1R21 C4orf33 SLC7A6OS FMNL1 STK16 CWF19L1 LAS1L NRIP1 SMIM19 MAP3K4 ELK1 TTPAL PLEKHA6 HOXC4 COMMD5 RENBP PPCS OGG1 PARP11 TIAM2 WSB1 ZNF207 KCNMB3 SLC44A2 GAS2L3 CRYZ PPRC1 SLC7A11 TXNRD1 ZC3H7A POLA1 DMPK FANCE POLG2 BEST1 TSPAN14 DCUN1D5 CYBC1 LRSAM1 YJU2B SIM2 CHAF1A WARS1 TBL1X PIGL FOXP2 NFKBIB SCRN3 RPE CDADC1 DEPDC5 FIP1L1 GGA3 LCORL GGA1 PDXK NBPF1 SPG7 ZBTB48 FGFR3 DPY19L2 TRIP11 SHPRH NSL1 FBXW7 SRSF10 NSD3 BICRA HOXD8 RBL1 MAPK7 TAB3 BTN2A2 MOCS1 XPA DPP8 COPS3 BIVM CTPS2 ABL2 TRIT1 RERE MAGOHB ZDHHC17 HSD11B1L PIP4K2C ZNF519 THUMPD3 PPM1N MINDY4 RAB11FIP2 ABHD16A DIS3 PPIE CLEC16A BCL2L11 PSMC3IP TDRKH DPP7 C22orf23 LRRC8D TUBE1 SPTBN4 WDR27 CPEB3 SDSL CCDC125 WDR90 SLC35F6 RBM10 OSBPL9 ZNF462 NBPF11 PIBF1 TRAFD1 DNAAF19 TNFRSF25 FNTB KATNIP DUSP10 DNAJB14 ITCH ATG4C TCTN1 IFT172 SENP7 ANKRD26 VPS33B SCML1 TRAK2 SDK1 ATP2A1 IFT27 C1orf54 H2BC11
Column: elife-79452-fig6-data1.xlsx-g_gag-pol_DSGs-Gene_name
Caption: nucleocapsid (Figure 6A), with gag-transfected cells showing the fewest changes compared to the control (**Figure 6—source data 1**)  RNA-seq results

Genes (59): ZNF462 DIS3 CDPF1 MBNL1 MGAT5 MSI2 RPL15 FNTB DDHD1 LRRC49 SYN2 PALM2AKAP2 OSBPL6 ZNF485 LRR1 ZMYND11 CLEC16A SLMAP AKT1 TXNRD3 TBL1X LTBP1 TRIM16 DCAF1 TTPAL PPT2 CEP78 ATRNL1 LRRC8D ZNF527 ZNF211 GPM6A TMEM216 INPP5J ACTN2 LIG4 INCA1 CALCB CNTNAP3B TAF1A ZNF669 ZNF350 SLC44A2 FOXN3 ELMO2 PTPN23 PER2 SLC25A19 BBOF1 RASSF8 UNKL BAHCC1 VPS11 KRIT1 TPM1 BRME1 HACE1 PCDH7 PIGG
Column: elife-79452-fig6-data1.xlsx-h_gag_DSGs-Gene_name
Caption: nucleocapsid (Figure 6A), with gag-transfected cells showing the fewest changes compared to the control (**Figure 6—source data 1**)  RNA-seq results

Genes (129): ITCH WSB1 H4C15 BDH2 SIM2 CHD3 UBP1 ASGR1 PDSS2 TUT7 CEP70 TRIM39 SEC31A WDFY2 TMEM216 THEM4 IL12RB2 SNIP1 DMTF1 NOM1 VPS11 IGFLR1 IL4R DPP7 ZNF207 PHF14 ABCD4 BRME1 CALCB IFT172 NCOA2 MOK ZNF669 ZNF644 KDM4C MARK3 GGA1 TBC1D23 OSBPL7 CSNK1D NAA60 SNAP91 OASL ARMCX2 SESTD1 CENPU ZNF211 NGRN LRRC8D DUSP10 FAM114A2 RMP64 CTPS2 SAP130 PDXK PTPN23 RPL15 BSCL2 PPT2 TTLL11 BEGAIN SLC44A2 RNF32 MAGOHB JKAMP NT5C2 SLC37A4 SYN2 RASAL2 TRIT1 LIMCH1 FNTB PLEKHG3 TUBG2 ATP2A1 CYBC1 METTL8 NMT2 TUBE1 SDSL DNM1L LANCL2 NASP CEP162 SDK1 TPD52L1 SLC35F6 MOCS1 FAM135A FKRP USP54 POLD1 ERMARD LCORL RIBC1 TBL1X NDUFAF5 NSL1 ATP5MF-PTCD1 CLEC16A TM7SF3 WASHC2C CHRFAM7A PRDM6 TAMM41 MKNK1 BORA WDFY1 PGGT1B POC5 NBPF8 PHLDB2 DNAJB14 MAST3 WDR27 C12orf76 MAPK8IP3 MSH5 GAS2L3 AP3B1 ARHGEF10 LINGO1 ZNF567 ZNF234 RBM10 POLG2 DIAPH2 KCNAB2 USP31
Column: elife-79452-fig6-data1.xlsx-i_NC_DSGs-Gene_name
Caption: nucleocapsid (Figure 6A), with gag-transfected cells showing the fewest changes compared to the control (**Figure 6—source data 1**)  RNA-seq results

Paper: PMC10076021 (part 2 of 2)
